Paper: PMC8121854 (part 1 of 2)
Gene lists read by software from the paper's tables and supplementary files (Rummagene). Names were converted to human gene symbols, whatever the organism studied; row order is not kept.

Column: 42003_2021_2015_MOESM5_ESM.xlsx-Sheet1-ASD_dnPTV
Caption: expression topology in the Allen Institute Human Brain Atlas22 is similar to rsfMRI connectivity networks2**3**  Supplementary Data 3
Genes (102): DPYSL2 SRPRA TRIM23 NRXN1 TCF20 NSD1 TBL1XR1 GABRB2 PPP2R5D PHF2 CHD8 TEK POGZ MBD5 PPP5C SETD5 MAP1A DNMT3A LRRC4C TRIP12 BCL11A MKX SIN3A PTK7 DIP2A CACNA2D3 KCNMA1 WAC DYRK1A SCN1A CREBBP NCOA1 HECTD4 NACC1 ANKRD11 GABRB3 TCF7L2 SHANK2 PRR12 DSCAM ARID1B FOXP2 PHF12 DYNC1H1 EIF3G SPAST TM9SF4 TRAF7 ZMYND8 SKI ASXL3 AP2S1 KMT2E PTEN KMT5B CACNA1E MED13L MYT1L SLC6A1 KCNQ3 SHANK3 RFX3 VEZF1 NUP155 GRIN2B DEAF1 NR3C2 PHF21A LDB1 PAX5 STXBP1 HDLBP SATB1 SYNGAP1 KDM6B FOXP1 GFAP GRIA2 ANK2 TCF4 RORB IRF2BPL ADNP KDM5B CTNNB1 ASH1L KIAA0232 PPP1R9B GNAI1 SCN2A SMARCC2 GIGYF1 CHD2 TLK2 TBR1 KMT2C TAOK1 UBR1 RAI1 ELAVL3 CELF4 CORO1A

Column: 42003_2021_2015_MOESM5_ESM.xlsx-Sheet1-ASD_SFARI
Caption: expression topology in the Allen Institute Human Brain Atlas22 is similar to rsfMRI connectivity networks2**3**  Supplementary Data 3
Genes (905): ZNF385B PLAUR LMX1B HSD11B1 MARK1 GPD2 RIMS3 PPP2R5D GPC6 ZNF18 VAMP2 EXOC6B HNRNPU HOMER1 FBXO33 NUP133 PPM1D SPARCL1 ASMT USP45 NCKAP5 DHX30 PTPRB MBD1 PCDHA7 KRT26 NAALADL2 CNOT3 SYN2 NFE2L3 TBC1D5 CC2D1A KCNC1 FEZF2 SETDB1 ADSL ARID1B KCNJ15 PRICKLE2 MED12L MFRP PCDHA1 NINL SND1 DNAH17 POGZ TLK2 CHAMP1 LEO1 CNTN3 EFR3A SETD2 KCND3 SLC38A10 SLC27A4 PRKDC AGO4 AGO1 RAB2A KCNJ10 VASH1 PAK1 AHI1 UNC79 OCRL SNAP25 ACTB UNC80 DPP3 DRD3 GIGYF2 SYT17 ETFB THRA SASH1 ADSS2 AVPR1B LZTR1 MAGEL2 CNTNAP2 KDM6A MACROD2 MCM6 TRIO SLC22A15 ACHE LRRC1 BCAS1 DPYD AGTR2 STXBP5 OXTR REEP3 MUC4 ZNF626 SHANK2 DVL3 PHF3 DPP10 FGA MNT GRIK5 DDC CYFIP1 PCDH10 TBR1 GRID1 HLA-B HNRNPH2 CACNA2D3 C15orf62 BCL11A RAPGEF4 POMT1 GPC4 ELAVL3 DRD2 AGAP1 KATNAL2 DAPP1 TBC1D23 ZNF804A PRKN GUCY1A2 AGMO YY1 SHOX NFIX HLA-DPB1 PPP2CA GPR85 ST7 NUAK1 NTNG1 GRIN2A ERMN HCFC1 CHRM3 FOXP1 STXBP1 NFIB TAF1 GRID2 TMLHE ABAT PRKD2 MYO1E MED13L SYNE1 DLX6 CYP27A1 SPEN TAOK2 CHD2 DOLK ERG SRSF11 RHEB ALDH1A3 TSC2 PITX1 FOXG1 CHMP1A RNF38 GRIN2B HECW2 AGO3 KAT6A OR1C1 LRBA ADORA2A OR2M4 MCPH1 SMC3 DOCK1 TBL1XR1 UBE3A LRP2 XPO1 CACNA1A TRAPPC9 SLC6A8 RORB SMARCA2 ZNF827 GOLM2 PPFIA1 GLO1 CAPRIN1 TRIM33 SBF1 KIAA1586 TBL1X SLC7A3 BRCA2 AMPD1 UPF3B ZBTB20 MYT1L GRIA2 SLC6A4 SON FBN1 IL1RAPL1 GRIP1 CCDC88C SATB2 NR4A2 ABCA7 ANKS1B TRAPPC6B NLGN4Y GRM5 CACNA2D1 WNT1 GIGYF1 GGNBP2 HS3ST5 STYK1 PAK2 PACS1 SERPINE1 BRSK2 KCNS3 USP9X APBA2 TSPAN7 NIPA2 GATM CPT2 AUTS2 ANXA1 TECTA IL1RAPL2 NLGN4X BIRC6 ATP1A1 CHD7 NAV2 TAF6 BRD4 PPP1R1B LNPK NRCAM NEXMIF NTNG2 PHRF1 HRAS FBXO40 MYO5A TBC1D31 ADK FAT1 AR PTPRC CTNNA2 NSD1 LEP CACNA1I SCN9A ADA PCDHA5 TRAF7 CASZ1 ZNF774 PTCHD1 TRPM1 TUBGCP5 ZNF548 RPS6KA2 ADRB2 FBXO11 PHF8 CUX1 MSANTD2 P4HA2 CHRNA7 SAE1 AGAP2 RIMS1 CHD1 TET2 TNRC6B CNR1 YWHAE CIB2 KIF13B TANC2 DLGAP1 CTNNA3 MBD6 RELN CADM2 PLXNA3 ZNF517 MEMO1 CLCN4 DLG1 INTS6 RBFOX1 CTTNBP2 PRODH ZBTB16 INPP1 CDH8 SH3RF3 ACY1 GRM7 KDM1B WDFY4 NRXN3 PLCB1 EHMT1 MAOB KLF16 CADM1 SLC6A3 SETD5 PCDHA6 UBE3C NEGR1 CCSER1 ATP10A DISC1 CNTN6 SLC1A1 CX3CR1 PRPF39 SLC6A1 PTPRT NIPBL SSRP1 NCKAP1 FABP5 PIK3R2 CNTNAP3 ATP2B2 KDM4B SGSH PARD3B MYH10 ZNF462 ASH1L HIVEP3 MEIS2 ASTN2 UBR5 RAC1 CARD11 WASF1 RBM27 SLC7A7 ODAD4 DNAH10 MET GRIK4 APH1A ANK3 DRD1 DOCK4 TRPC6 RAD21L1 TSPAN4 PAFAH1B2 PON1 UBN2 SLC25A39 CACNA1D PREX1 CADPS CA6 KCNQ3 EXOC6 AVPR1A PCDHA3 PHB1 MBD4 DMXL2 PCDHAC2 EMSY HYDIN DSCAM SYN1 DDX53 CLN8 CADPS2 LRP1 PCDHA4 TMEM39B CACNB2 DYDC2 MRTFB SMARCA4 OR52M1 SLC9A9 PIK3CG TAF1C ZNF713 PLXNA4 WDR26 KDM4C ITGB3 NFIA CAMK4 PAPOLG EXT1 PCDH11X DST RAB43 CSDE1 CCNG1 DLGAP3 CPZ NBEA ARHGAP11B HDAC4 MSR1 AP1S2 TTN KMT2C SLITRK5 DLG4 MLANA RAD21 DPP4 TM4SF20 CTCF ACTN4 CEP290 GPHN CIMAP1D VPS13B LZTS2 CCT4 DLG2 MAOA CCIN POMGNT1 SMARCC2 SNX14 KIF5C P2RX5 PRKD1 ASPM NTRK1 SEZ6L2 TTI2 KAT2B EGR3 CDH13 SLC29A4 EXOC5 CUX2 GRID2IP CSMD1 TBCK CIC NRXN2 JARID2 PSMD12 GRIN1 ARID2 HECTD4 ATP6V0A2 CTNNB1 CELF6 PYHIN1 MECP2 TM4SF19 ARHGEF9 TSPAN17 MBD3 PXDN EN2 SCN1A GPR37 SLC22A9 MIB1 TCF4 GSTM1 GABRB3 PCDHA8 NLGN2 STX1A CACNA1C LRRC4 DIPK2A NIPA1 OR2T10 PRICKLE1 PER2 OTUD7A DLL1 NLGN1 CECR2 SYNCRIP PCDHAC1 HLA-DRB1 CDH10 BTAF1 FAN1 FCRL6 WAC MUC12 SLC12A5 PRKCB PTBP2 CDK8 OFD1 PDE1C ZMYND11 HDAC8 CYP11B1 ITPR1 ZC3H11A CACNA1H HLA-G BBS4 HMGN1 GAS2 DOCK8 OXT SRGAP3 SEMA5A KCNB1 MBOAT7 PCCB KCNK7 GNB1L SPAST CHRNB3 CD38 GRIK3 RALGAPB DMPK ITSN1 STAG1 SLC1A2 ROBO2 PCDHA13 KMT2A INTS1 SCN8A COL28A1 DIP2A ADNP PLN GALNT14 KANSL1 SMAD4 C4B AFF2 METTL26 GLRA2 VIL1 TOP3B MTF1 WDFY3 UBE2H RLIM ALG6 BICDL1 KHDRBS2 TRRAP ALDH5A1 UNC13A KDM5B RPS6KA3 SLC35B1 CCNK USH2A SOX5 RPL10 NF1 CACNA1G NR1D1 GABRA3 HUWE1 TCF7L2 EPC2 MYH4 SYNJ1 ARHGAP32 PAH H2BC11 NACC1 PTPN11 TSHZ3 ARX ADCY5 SLC9A6 EIF4E CPEB4 PCDH9 RASSF5 TBX1 SNX5 ZC3H4 EPHB2 SRCAP BTRC KIF14 SHANK1 USP9Y ASAP2 RAB39B USP15 PCDHA11 SF3B1 PBX1 HDLBP KCTD13 CDH22 CNTNAP5 TSPOAP1 SMURF1 CNKSR2 CHKB ZWILCH DEPDC5 DDX3X SETBP1 MEGF11 TERB2 RGS7 KRR1 DAGLA GRIK2 IQSEC2 ELP4 PCCA CNTNAP4 PCDHA2 POT1 APBB1 RAI1 ICA1 GRIA1 DMWD SOD1 HEPACAM ELOVL2 KCNMA1 DNER PTEN PCDHA9 PCDH15 CAPN12 PCDHA10 CEP41 BCORL1 TERF2 ACE MEGF10 VSIG4 NDUFA5 DLX3 CDH11 CMIP EP300 EPPK1 RAB11FIP5 KDM6B FMR1 DPYSL2 ZSWIM6 SLC24A2 TSC1 CD276 MYO16 CAMK2B YEATS2 TSLIG3C SHANK3 PRKCA KATNAL1 NTRK3 CACNA1B HCN1 PACS2 MYO9B SMG6 ATP1A3 DNAH3 USP7 CEP135 LRFN2 MED13 SLC4A10 VDR TDO2 KDM3B RERE PER1 EIF3G KCND2 HTR1B PLCD4 SGSM3 UPF2 PCDH19 MDGA2 CSNK1E CIBAR2 EXOC3 GABBR2 KIRREL3 PHF2 SET GABRA4 SLC25A12 CASK GDA BST1 NLGN3 C12orf57 ABCA10 FOXP2 GALNT8 PHF21A AMT NR2F1 MYO5C ANK2 ASB14 PTGS2 ABCA13 QRICH1 POLA2 PATJ CUL7 CYLC2 SLC25A27 NR3C2 EEF1A2 SDC2 CUL3 BCKDK RNF135 SETDB2 SLC7A5 MEF2C ELAVL2 AZGP1 ARHGAP5 CAMK2A DLGAP2 CD99L2 ATRX FHIT CNGB3 ZNF292 SCN2A DPP6 AHDC1 XPC ANKRD11 PPP2R1B DYDC1 HOXA1 GALNT13 LRFN5 EBF3 CLASP1 DENR SCFD2 ACTL6B PRKAR1B PAX6 ADCY3 ZNF559 KCNQ2 CGNL1 NRP2 RANBP17 DHCR7 HIVEP2 DYRK1A SPP2 PDCD1 GPX1 MBD5 OTX1 RNF25 TPO RIT2 SNTG2 THBS1 DEAF1 DNMT3A LAMA1 CACNA1E NTRK2 SCN4A SLC45A1 IRF2BPL TCF20 IQGAP3 CACNA1F NCOR1 DMD SLCO1B3 FRK PRR12 PLXNB1 NSMCE3 ESRRB HTR3C JMJD1C CNTN5 CTNND2 SIK1 PNPLA7 AGBL4 FAM47A SCP2 ARNT2 EP400 MCM4 ASXL3 RFX3 LAMB1 BRAF PHIP AKAP9 PSD3 GABRG3 STK39 ESR2 SAMD11 NEO1 BAZ2B DIXDC1 PDK2 TAOK1 OPHN1 UIMC1 KMT5B BRWD3 CNTN4 MAPK3 YTHDC2 SYT1 KDM5C HLA-A KANK1 LILRB2 IMMP2L PAX5 DPYSL3 SYNGAP1 SYAP1 GNAS ILF2 CDKL5 NRXN1 CDH9 SIN3A POU3F3 ADORA3 CDC42BPB DIP2C SMC1A CHD3 PCDHA12 KPTN CCDC91 TRIP12 CREBBP ST8SIA2 PRUNE2 DYNC1H1 WWOX RALA CMPK2 CLTCL1 NAA15 HTR3A RORA PEX7 CDK13 PCM1 MTOR RHOXF1 KMT2E DLX2 PTK7 CHD8 IL1R2 FRMPD4 SETD1B WNK3 NXPH1 NUDCD2 CELF4 GTF2I ZFYVE26 MTHFR ERBIN DUSP15 NPAS2 HERC2 GLIS1 LIN7B ARHGEF10

Column: 42003_2021_2015_MOESM5_ESM.xlsx-Sheet1-ASD_DE_Downreg
Caption: expression topology in the Allen Institute Human Brain Atlas22 is similar to rsfMRI connectivity networks2**3**  Supplementary Data 3
Genes (744): NUP93 CLCN4 NDUFAF5 CACNA2D3 KCNA1 KCNS1 TAS2R39 TATDN2 ENY2 HAPLN4 ATL1 SCRT1 LTN1 STRBP UPP1 ATP6V1E1 GNG3 MRPS9 WDR35 ZFYVE16 SBK1 CLEC2L PEPD ABLIM2 ARFGEF2 SLC4A8 HENMT1 GLMN PRKAR1A PHYHIPL SLC25A36 FAF1 UBA3 SLC10A4 PVALB RAB4B UBE2QL1 ENPP2 USP32 VSTM5 FAM81A IPCEF1 CSRNP3 GALNT12 CCDC25 HECW1 MTFMT KCNC3 MDH1 EID2 ZDHHC17 PCP4 FNDC5 ARIH2 POLR3E TADA1 ATP6V1A DCTN6 CAPS2 RGS7 KCNB1 NT5M CYP26B1 SGIP1 NET1 EMILIN3 PIGK RTN4 ATRN POLR2J2 TIGD3 PREP NREP TOPBP1 C2CD2L ZNF711 SLC6A7 ABCG4 CHGA IQSEC3 KCNH8 ABCB9 NDRG4 ARHGEF9 FANCM C17orf75 RTKN2 PRKAR2B EXTL1 EPHB6 LRP8 TNNT2 TSLIG1 FTSJ1 ATG16L1 TF CACNB1 RAB3GAP2 SEMA7A FAM216A SPAG6 MORN1 TYSND1 ANKS1B ESAM PRRG1 LRRC8D PRKAR1B LSR CALM2 C3orf18 CARNS1 RMND5B PTPDC1 ISCA1 PIK3CB RGPD3 RELL2 CPLX1 PLEKHH1 PIK3C3 CRH CDON PSMD7 HACL1 KRT222 TRMT9B TMEM125 PEX5L KALRN PRKACB ADAM22 PTH2R HPF1 ANK3 NTN4 EPS15 DLGAP1 RBFOX1 KIFAP3 MCAM DDX25 NT5DC1 COL25A1 MAP6D1 LZTS1 FAM131A VWC2 SMIM43 CADPS PSMD12 SLC45A1 PSME3IP1 ENO2 FIS1 CACNA2D2 MRPL2 CAMTA1 HS3ST5 GLS2 CPSF3 SCAMP5 ZBED5 EIF3K ZNF385B SUCLA2 SDIM1 MYG1 ZFP14 CHMP3 ATP1A1 SLC25A3 DHX36 RCAN2 NDUFAF6 MCRS1 ZNF223 PPARGC1A PLLP USP33 PELI3 SEC23A ATP10B SEC16B TARBP1 PCSK1 HSPA12B NEMP2 NIF3L1 CLMP ERLEC1 KBTBD3 FDPS PLXDC1 NR2C1 ADAM23 SLC25A4 RNASE1 TWF2 ABCC12 KCNAB1 PLXNA2 WDR75 SPIN3 ZNF836 NRSN2 FMN1 SLC27A4 NAPG PSMA4 PJA2 NBEA ST8SIA5 STXBP5L DIRAS1 ANAPC7 BMERB1 DEPTOR ZNF25 ZNF33A CLASP2 STAT4 HEATR5B PRKCE ATP5F1A ZNF365 ADAMTSL1 PLCB1 CADPS2 AFG3L2 KCNB2 PANX2 BTF3L4 NRBP2 INA HTR3B RCOR3 NLK TMEM169 PDHB RASGRF1 ELMOD2 LMBRD1 EXOSC5 PPIP5K2 OXR1 RHOBTB2 SV2B CYB5R2 TTLL7 FAAH SCN2A IDH3A POP7 DCAF8 DAGLA CLPX RGS4 ITPK1 UCHL5 GPCPD1 CRTAC1 TIMM17A VSNL1 ITIH5 NEFL SNAP25 SAMM50 ARK2C HSD11B1 LEPROTL1 LNP1 WDPCP COPS3 GABRA1 TMEM38A FARSB RPH3A ARL6 MAG NUDT2 GPR85 ADCY1 SEC14L5 DYNLT5 STRADA CACNB4 ABHD12 FAM78B KRABD3 TESC N4BP3 PCSK2 SLC25A12 CTPS1 NRN1 SLC35G1 YEATS4 NOSTRIN KLF9 BRSK1 EBNA1BP2 PTPRD PPP3CB ABHD18 PLEKHG3 CTTNBP2 CELSR2 ZBBX MYSM1 IGSF21 CD99L2 NEUROD6 GJC2 FAM234B NDRG3 VPS36 NAE1 TMTC4 BBS7 SCN8A NDUFS1 PLEKHB2 SYT13 HYLS1 GNB5 DHX57 RIMKLA MRPL1 FBLN7 ADGRL1 DCLK1 NCR3LG1 PRSS12 HSFY1 NECAB1 OPTN SYCP2 SHROOM1 SLC12A2 GPR12 SLC22A15 CUEDC1 STAC2 LYRM4 MIGA1 CLDN11 PRDM2 PTPN5 KCNJ11 SLC29A1 PIGU IGFBP2 DIRAS2 NUAK1 CFAP36 TUBG2 BLVRA PRR4 EIF5A2 CCDC136 UBLCP1 SLC38A11 WDR54 CIDEA FEZ1 FRG1 DNM1L RAB11A SLC38A1 IL17REL CABP1 ARHGAP44 RHOBTB1 SMIM14 MAP2K7 ITFG2 COX7A1 COX4I2 DACT2 GPR158 DPP8 ZNF804B GPIHBP1 SCAMP1 RILP FUT8 LARP6 FAM133A AGBL3 IFT52 PAQR4 NDUFV2 SLC35H1 CFAP92 FCHO1 DEGS2 KCNAB3 OTUB1 MTMR2 LRRC8B MOB3B LAMB1 BRAF SCHIP1 NUP133 INTS14 PRR18 STX3 NAP1L2 GABRB2 DTD1 MYH7B RALGAPA1 VAMP1 SLC6A6 PIDD1 NRXN3 FNDC10 FAM228A RAMAC CTXN3 ADCK1 SV2A NAA40 MFN1 BECN1 ITM2A EFNA5 INPP5F CUTA CCDC184 FH IL36R PCMT1 PDIK1L USP16 ATR CHADL ADO DPP10 LPCAT4 HIVEP2 SAE1 NTHL1 PPME1 GPR61 DRGX SCN1B APPBP2 PSMG3 CAND1 NINJ2 MAS1 PFN2 ANK1 HCN1 UBL7 PPP3CA WDR70 VDAC2 RFTN1 SH3TC2 CLCN3 SYT2 NSG1 PFDN1 DEPDC5 KIF17 RAB37 FAM217B MANSC1 IRGQ AKAP6 CMC2 SAMD13 ANAPC15 ATP6V1C1 HMG20A FAM221A PPP1R14C TUBG1 PARD6A BBOF1 FRYL TMEM63B ABTB1 HR CPLX2 NARS1 CACNG2 GLCE ROBO4 CHML SEZ6L2 INKA2 PNMA8B TOR1A PRKCB GALNT6 TMEM121B PRICKLE1 MAPK9 KCNS2 LIPE FBXO25 SLC8A1 RPGRIP1L TADA2A SHLD1 LGI3 PITPNA NCALD NABP2 ACLY ALOX12B GMPS SLC25A40 PSMA5 HLTF NOS2 ZIC3 PPIA TPP2 DOP1B ST8SIA1 UGT8 COL9A3 FARSA INPP5J BCL11A SPPL2B CHRNB3 PLP1 KBTBD4 DYNC1LI1 SARS2 ATP5F1B TEX47 KATNB1 TUBA4A CORO2A DDHD2 SLC24A2 AASDHPPT PIGX ELOVL1 ATG4D ITFG1 TTC23L SLC35B4 TRIM37 FSTL4 ADORA1 ASH2L GNB1 DCUN1D2 SNX14 ALG13 UNC5A TMX4 ELAPOR2 ADRA1D LRRTM3 RNF157 CHAF1A FIBP SAP30L ABCG2 NOVA1 SCRT2 RIOK1 EDN3 OPA1 ACYP2 KCNQ5 DGKI PKNOX2 VPS11 LGR5 C2CD5 TIE1 MPV17L ZNF48 SCN1A METAP1 ANXA6 SERTAD4 ASB13 CACNG7 EGFL7 MCF2 R3HDM2 DLAT TESPA1 ACTR1B ASB8 KLHDC3 SORT1 EIF4E FANCC HMCN1 OPN3 SYNPO2 PEBP1 VDAC3 ESRRG NME5 CYB5R4 CFL2 NEGR1 ABCB1 INIP CDK14 TMEM204 OCIAD1 EXTL2 NMU STN1 DDX1 NXPH3 PRRT3 SKIC3 PTCHD4 GPR37 TM7SF2 UBE2N SLCO2A1 MCOLN1 IFNA21 GDPD1 ARMCX5 ANKS6 TXNDC16 LDB3 ACY3 PTK2B VPS33A TTYH2 FGF12 NECTIN1 ATP2B1 LYNX1 GARNL3 HHIP SLC36A1 RNMT VPS4B ATP1B1 MBTPS2 GRIN2A RRAGA ANAPC1 CRADD MON2 SCAI SAMD12 LANCL1 ATRNL1 SEMA4C SLC38A5 SETD4 CERCAM STX1B SPRYD7 NDUFA12 KCNA2 NIPAL2 TMEM179 LRTM2 GABRD CD46 NSMCE2 GPLD1 RABEPK CENPN ORC2 UQCRC1 CYRIB MPPED2 NGEF SYT3 CDC40 CAMK2G ICA1 EFCC1 NAP1L3 PDP1 HARBI1 TSNAX SHD TRPC3 FAM131B FBXO9 C3orf80 ATG2B CAMK4 SLC25A15 ANAPC5 SPTSSB WDR12 COPS7A EML1 GSK3B UVRAG TMEM63A MAP9 ATP2B2 ARF5 ENPP6 POU6F1 ZNF487 RHBDL3 KDM2B FGF14 TBC1D7 COL4A5 CD34 KLHDC2 PIK3R1 APBB1 ABCA10 GFRA2 ATP5MC1 DCTN2 BPNT2 FBXW7 ERBB3 SGK2 LMTK1 SERINC3 UQCRH GAD2 HSFY2 DNAJC18 KCNS3 PSMB2 DLK2 SECISBP2 CHIC1 SYT12 GOT1 PDE10A IQCC

Column: 42003_2021_2015_MOESM5_ESM.xlsx-Sheet1-ASD_DE_Upreg
Caption: expression topology in the Allen Institute Human Brain Atlas22 is similar to rsfMRI connectivity networks2**3**  Supplementary Data 3
Genes (684): ZCCHC18 GALM PLSCR1 CD58 APOE SPRY1 SCYL2 CD81 LHX2 PLD6 KCNK7 TRIM52 SAFB2 TMCO4 RAB31 PTPN13 LACTB CNOT6 CRKL SBNO2 GTF2A1L EMP1 ZFAND6 STAT3 PLAUR FOXJ1 PLTP GEM CCDC178 DTX3L RRN3 ARHGAP5 DDIT4L EPS8 CSTB ERLIN1 PPP2R5A MID1 SOD2 CFAP53 CHI3L2 PLCB3 RHOC ARHGEF26 ZNF468 MTMR3 MCOLN3 SAT1 BIRC3 RAB3IL1 TCEA1 UNG MCL1 GPRIN3 YAP1 GSDMD IGFBP5 H3C7 MYCL MOV10 SHC1 STX2 BTN3A3 MR1 SYT17 TRIM5 SLC2A4 H1-2 GNA12 PTTG1 ZNF706 PXN FLNA CACHD1 HMOX1 KCTD6 H3C2 ELK1 MPZL1 IRAK2 ABHD3 PID1 SLC41A1 BRPF1 TXLNA WDR6 ALDH18A1 CHST11 H3C12 NEDD4 RPS3 DTX2 CTH CDKN2C PKNOX1 AMZ1 ME1 SDC2 SLC26A11 PDGFC STK32A C4B TAP1 BMP2K GCH1 MESD ACOX2 C16orf89 CFLAR SPART ARHGAP28 LIMD1 FAM167B TNFRSF11B FGF2 AHNAK TUBB2B DDX60L GNG12 CYP2S1 FYN IL4I1 SLC1A4 TNIP1 LTBP1 TGFB2 ARHGAP6 FSTL3 PNMA5 SDC1 RUBCNL AK3 ZCCHC2 SMO POR ENAH PDYN FARP1 SBF2 IFIH1 PMP2 SLC15A3 MAP3K19 ACSS3 TRIM14 EDA STK17A ARHGEF5 PLB1 PREB RRAGD IFI16 MTMR11 TJP3 FAAP20 MYDGF ACAA2 TIMP2 INTU TRIM4 AGTRAP SMIM30 P4HA2 IFI6 PTBP1 HELZ2 PEA15 PALM3 ABCA1 CREM MMD TMEM100 SLA PIP5K1A KCNE4 SERPINE1 IL6ST ZBTB10 GRID2 RPN2 GABRB3 RAVER2 ATP6V0E1 CCNG1 PTTG1IP EPHX1 UNC119 VPS37D WEE1 FNDC3A STIP1 GALNT10 ARHGAP18 DNPEP SLC25A43 PARP10 RPL18 ACSF2 MDFI PARP14 NSMCE3 FAM107A ZSCAN18 TKT FERMT2 MYO16 NADK2 CHORDC1 NFE2L2 TNFRSF10D COG5 TINCR IGDCC4 CD40 DNASE2 TENT4B SLC44A3 NUFIP2 BNIP2 RPS10 MAPKAPK3 HCN4 DYRK3 ZFP36L1 FYCO1 SAMD4A SMAD3 WSCD1 COL21A1 FABP5 NFKB2 MAP3K20 FBXO8 ANKHD1-EIF4EBP3 ST13 CCBE1 PNP METRNL TMEM263 SLC25A39 MOB1A TOX3 DSE MGARP BAZ1A CARS2 PXDC1 UBTD1 C1QL1 LDAF1 TNFRSF10B MORC4 TRIM25 CYP11A1 TBC1D14 MDK SERPING1 TRIM27 GPR176 SOX6 PCBD1 AFF1 GLUD1 NTSR2 ACTR3C ZNF217 TMEM255A CCDC18 H2AC4 GGCX ZMYM1 BLVRB OPHN1 S100A10 TIMP1 SWAP70 MAPKAPK2 MC4R MAP7D3 SFN TMC1 MAPK1 USP18 PELI2 CILP2 TACR3 ZNF516 RDH10 ANXA2 STON2 NIBAN1 SP110 HDAC1 TMEM176B SOX2 RPS11 TOR1AIP2 SOAT1 RPS19 PARD3 ARHGAP36 TNFSF13B SLC8B1 PLEKHG2 PLA2G15 RIT1 NXNL2 LONRF3 GTF3C6 SQOR RIC8A CBFB WDR1 LPIN1 SPR CA12 C1S CXCL5 PDLIM3 NFATC1 PRRX1 GABRE PGAP1 TRIM21 DZIP1L S100A16 PCLAF TNFRSF1A TRIM56 DDAH2 PLEKHA4 RILPL2 RBM12B PHF11 NTN1 SPATS2L RAB38 SCN9A NFIL3 NUDT11 RPL36 SMG1 SOX4 TLN1 RIPOR2 PML FNBP1L SLC3A2 TMEM47 ABHD16B CTSZ CCNK GOLGA3 SPTLC3 PLOD2 HAP1 DIAPH2 KIFC1 CLIC1 SLC2A12 PCOLCE2 TEP1 DHX34 LUZP2 SERP1 MAPK15 GABRA5 PSME2 EZR CA8 RAP2B LIMS1 ALDH9A1 TXNRD1 UBE3A CDCP1 UBE2L6 SESN2 NQO1 SMARCA1 CD59 CHD3 MAML2 HSPB8 SCX TG TRPS1 RAB13 DDR2 NMI NLRP1 DENND2B YIPF6 DERL1 RHPN2 LPP TMED5 TMEM176A BTG1 PALLD HMGN1 RAB29 TPP1 MDFIC GLIS3 TRIM6 TPD52L2 CD63 INAVA H2AC11 PLEKHO2 C1R APOC1 MARCHF3 U2AF2 METTL9 ALPK1 TYW5 PSD4 PIR PARP12 ING1 CD83 CD99 PDLIM5 TCEAL9 BCCIP RNF114 PARVG UGDH ITPRIPL2 H3-7 CDHR3 ITGB3 SH2D7 RREB1 DPP9 SRGAP1 PABPC4 TGIF1 FTL LRRC61 PCDH15 GOLM1 SAMD9L ZBTB8B SH3BGRL3 ITGAV VIM LAP3 GREM2 SACK1G SLC7A11 PSMB8 PGAM2 PRDX1 AFF4 TMEM41A KDM1B TOR1B PLOD1 EIF2AK2 TNFRSF12A KCNK13 LHFPL1 EHD4 CD180 MATN2 HSPD1 CNN3 CBL AIDA SPTY2D1 CCSAP FKBP10 ARHGAP42 CTBP2 ARHGEF28 PPP1R14B NEK6 USP46 GBP1 FNDC3B HERC5 LTBR P4HA1 ARHGEF40 RAMP1 SQSTM1 FGD4 TOP1 XPO1 UNC93B1 DNAI4 LSM6 SCRIB C4A PCDH20 DSC2 TRIP13 NUPR1 PNRC2 COLGALT1 IL33 LGR4 THAP2 CLU RAB8B MGST1 CPNE3 NIPA2 AIRE PCSK5 APOBEC3F TMED9 PTPRZ1 FHOD1 H2AC17 RAB20 SMG6 LRCH2 DNAJA4 MAOB TAF7L RELA RHOD SLC7A6OS BST2 MOB3C ARHGEF6 TMEM26 TMEM167B VGLL4 C17orf67 DHRS3 VASP HGF NECTIN2 C5AR1 ADCYAP1R1 OAS3 WWTR1 SMARCD3 LGALS3 PACSIN2 ENO1 ABHD2 TENT5A RPL28 AKAP12 CMC4 CTSC RPL6 PLAAT4 TLE1 IRF7 SEC61A1 SLC2A4RG BTN3A1 YKT6 ADH5 UPF1 FERMT3 RHOBTB3 PPBP SMAD1 EMP3 CSF1 KRT33B PTBP3 RIGI TNIP2 FAM161A TGFBR3 DNALI1 PARP9 AKNA FZD1 ZFR PDE4DIP PPP1R3B MSN KLHL1 GPD2 NABP1 TMOD3 NECAP2 GNA13 MAP2K3 SFMBT2 KPNA3 GADD45G PLCE1 CASP4 RAP1B CYFIP1 RASSF8 IKBIP GPR137B AKR1C3 LIMK2 WBP1L TIPE3 PPP1R18 GABRQ SPAG5 HEBP2 MAPK3 PTCHD1 ASAP3 C6orf118 ANO6 EYA2 MOB1B HSPB1 RP2 HHIPL1 P3H2 AK4 PBXIP1 HLA-B TCEA3 CD44 ANTXR2 BAG3 PLSCR4 STK17B TBL1X GLDC PEG10 LRP10 KLF5 EMILIN1 CDKN1A RAB39A EIF4EBP1 IRF9 PRKAB2 ANKRD6 ROM1 APOL6 FKBP14 FTH1 GFPT2 FGFR1 ABHD4 ALDH4A1 H2BC18 KLHDC8B PHF21B ISG15 RPS27L CDK12 CADM1 FST CHPT1 ARRDC3 ZC3HAV1 HERC2 PLCD1 LZTR1 HMG20B BCAR3 AGPAT2 MSI2 AKAP13 PARD6G NBPF10 AQP3 FAH LMAN1 SGSH CXXC4 GPR6 ERBB2 NR2E1 PYCR1 SDCBP ATP2B4 DPYSL3 BACE2 MMP14 EVC2 GNAI3

Column: 42003_2021_2015_MOESM5_ESM.xlsx-Sheet1-ASD_CTX_Downreg_CoExpMods
Caption: expression topology in the Allen Institute Human Brain Atlas22 is similar to rsfMRI connectivity networks2**3**  Supplementary Data 3
Genes (224): PRKACA LPCAT4 SRP19 NCOA7 SANBR PAQR9 MAP2K1 C12orf43 ZMYM3 MAGED1 SLC24A2 SSBP3 RNF111 ZER1 ATRX PSMC2 SPRYD7 PABPC1L2B AGK GABRA3 GBF1 GGT7 IQSEC3 CAMK1G GLYR1 CLASP1 PABPC1L2A ERO1A MIA3 MRPL42 FRS3 EPB41L1 C3orf49 EFNA5 DNAJC11 SLC9A1 TSLIG3B MECR VPS29 JHY KCNC3 DDX42 KLC2 MTX3 PTCD2 BAG6 RAPGEF2 QTMAN NPTX1 EBNA1BP2 HIPK4 LZTS1 NUP93 SRRM4 HEXIM1 EHBP1 ZBTB4 ATXN3 CS TPMT HIF1AN WDTC1 LEO1 FOXRED2 SRP72 CABP1 PSIP1 TAX1BP1 ANKRD17 ASPNAT HMG20A DROSHA CPLX1 KCNC1 ARIH1 FSTL4 ROCK2 TAB3 POLR2A LIMK1 NPEPPS MECP2 CHMP4B SCRT1 BICRAL CBX5 RPTOR MARF1 NDUFB5 UBE4B SLC7A8 STAC2 TBC1D10B TMEM268 RAD23A CCDC149 CACNG8 PSMD12 DHX57 CCDC186 TESPA1 CTIF STX1B EFHD2 CAMK1D UBA1 KCNC4 UBLCP1 SH3BGRL2 LMLN RNF26 ZNF280B NKRF PLEKHA6 DCC ZNF385B NOVA1 BCL11B IDH3A EXOC8 KSR2 TAF6 NOS1AP RNASEH1 GDPD1 CIDEA ELAPOR1 PPTC7 PEX14 METTL13 HTR1F CRTAC1 SRPRA CCDC47 TDRKH STXBP1 SIRPA UBP1 TGOLN2 RAB5B MYEF2 SPOCK1 PDE4A RSPH3 AFG3L2 CITED2 AP1M1 GRIPAP1 UBQLN2 THNSL1 KIFBP PMS2 FADS6 BLVRA NAP1L1 CLCN6 YPEL3 RAD50 ZRANB1 MRPS27 DMTN FAM161B HARS1 HCN2 C11orf68 PDS5B MAP1A MEN1 MLST8 FAM171A1 GRK6 CLPTM1 SYN1 OCRL PANX2 MIGA1 KCTD1 TERF2 SUPT7L PSMC5 MAP2K5 CACNA2D2 KIF1B ABCG4 TRIM44 SHOC2 CACNG2 KIF1A INPP5J ANK3 RABGGTA PARVB SMARCA4 SLC12A6 IGLON5 GGA3 DEPDC5 UBE4A SYT11 TMEM63C OPTN API5 RUSF1 DLD VPS26A SPTAN1 DIPK1A MTPAP TMEM130 UNC5A TPPP RBFOX3 CCNI C6orf136 ARMCX4 AP3S2 PLBD2 VPS53 UBE2O TBR1 TOX2 AMPH ACTR2 COPS6

Column: 42003_2021_2015_MOESM5_ESM.xlsx-Sheet1-ASD_CTX_Upreg_CoExpMods
Caption: expression topology in the Allen Institute Human Brain Atlas22 is similar to rsfMRI connectivity networks2**3**  Supplementary Data 3
Genes (65): RHOBTB3 STK17B PAX6 ACADVL CAPG VIM GPR137B HSD17B14 ARSD PYGM SZRD1 SRI SLC25A43 HEBP2 PREX2 MGST1 RFXANK ANOS1 BCKDHB CDC14A AHCYL1 EYA2 HADHA ITGA6 IRAG1 CA12 NEBL ARHGAP31 CD38 LAPTM4A PIR UNG TSPAN6 CARMIL1 SLC4A4 GPM6B HEPH HSD17B6 CYBRD1 SMURF2 PGM1 FGFR3 ADCYAP1R1 PIK3C2A TULP3 SMOX CD59 SLC1A3 SNX5 FAT1 CPNE3 SLC7A2 CHDH FYN PHKA1 BTN3A1 MBNL3 MT3 IL17RB TGFBR3 ATP1A2 HGF ZIC2 ITGB5 HFE

Column: 42003_2021_2015_MOESM5_ESM.xlsx-Sheet1-ASD_Excitatory
Caption: expression topology in the Allen Institute Human Brain Atlas22 is similar to rsfMRI connectivity networks2**3**  Supplementary Data 3
Genes (174): SLC39A10 CSRNP3 NFIA DACH1 BEX1 NKAIN3 CPE SH3D19 CDH9 CYRIA FZD3 CDC14B GRIA4 SORBS2 GPM6A CHCHD2 FOXP2 SUGP2 SYN2 LRRTM3 NUMB HNRNPDL RPS15 UNC5C SYNPO2 ASCC1 GNG7 THRB RAPGEFL1 OLFM3 AKAP9 ST6GAL2 PKIA UNC13B PLA2G4C CNTNAP2 PLCH1 CAMK2N1 CES4A FBLN7 SERINC1 GGT7 BMERB1 SLITRK4 VWA8 RGS12 ATP1B1 SPAG16 HDAC4 SORBS1 NRN1 VWC2L ZFYVE28 TCEAL2 RASGRF1 HINT1 GLRA3 LRRC4C EPHA7 PPFIA2 PUM1 PTPN13 SATB2 CHL1 RFX3 NLGN4X VSTM2L GABRA5 TTF2 BEX3 SYT17 CXXC4 ARPP19 GUCY1A2 EIF1 ZBTB44 SSX2IP STX1A TENM3 ZEB2 SAT2 KCNJ3 ERBB4 SCN3B ZDHHC21 CIRBP DPYSL2 KCNH7 MX2 RORB LUC7L MAPK1 HS6ST3 CDH10 QTRT1 EML6 IGFBP5 ATP5IF1 MLLT3 LMO3 RAP1GAP CDC37 TCF4 NLGN1 BDP1 PLPPR4 MARCHF1 SLC22A10 FAM153A SYNPR TRAF3 RSRP1 TCF25 MAP2 CAPZB KCNH5 FRMD6 HSP90AA1 FAM171B GABRG1 PDZRN4 RPL34 PDE4DIP COX5B USP34 MGAT4C GRID2 ADGRB3 RBFOX3 COL26A1 KCND2 RPLP2 MAPRE2 PTPRF RAPGEF2 ANO3 NCAM2 NEGR1 RPL8 CABP1 DYNC2I1 SSBP2 COL24A1 SNRNP70 DDRGK1 IMMP2L TRMT9B CNTN3 AHI1 SOX5 NRXN1 BMPR1B RAB3C SPIN1 LRRN3 TMEFF2 FSTL5 CDH2 OR2L13 GABRB1 PPP3CA ADGRL2 SLITRK5 TOX3 GABRG2 BRINP3 DGKZ GOLGA8B FYRD1 SRRM4 GALNTL6 FUT9 ZNF208 AK5

Column: 42003_2021_2015_MOESM5_ESM.xlsx-Sheet1-ASD_Inhibitory
Caption: expression topology in the Allen Institute Human Brain Atlas22 is similar to rsfMRI connectivity networks2**3**  Supplementary Data 3
Genes (139): ELAVL4 MAGI2 PLCXD3 RAB3GAP1 ATP8A1 ADGRL3 GABRB1 TET2 CIRBP SIK2 KIFAP3 PTMA PPP2R5E RAB3C ATP1A3 MAP2 SEPTIN6 BICDL1 BEX1 AHI1 RIMS2 RGS12 EHBP1 VPS35 PDE1A TTF2 LUZP2 CCSER1 RIN2 EPHA7 PURA SLC8A1 ZNF385B LUZP1 MROH1 ZNF483 APLP2 TCF25 SLC35F4 FAM169A ROBO1 EIF1 SV2A DUS2 FBXL18 ST3GAL5 CTNNA1 GRIK1 PLA2G4C SLITRK4 RPS15 GNAQ PLPPR1 USP9X SCN3A RIMS1 RALYL SLC9A9 CDH10 MMP16 AKAP9 NELL1 FSTL5 KCNJ3 KLHL1 GBE1 RBMS3 ZEB2 GABRA1 SEPTIN11 PPP3CA PRR16 PUM1 GAD2 ADGRB3 CDC42SE2 KLHL32 NRXN1 ATP5IF1 ASCC1 G3BP2 GPX4 EPHA6 CADM2 ZFR2 HTR1E RAB3A ATP5MC3 CHCHD2 PKP4 GRIA3 CDH2 BEX3 ELAVL2 AOPEP SEMA6A NDUFB2 ASIC2 SLC22A17 ARX TMEFF2 EDIL3 LRRC3B SSBP2 HINT1 GABRB2 ATP2A2 CHL1 CSRNP3 KCNC2 DPYD EPHA5 VAV3 DCC SLC7A14 NUMB MEF2C CAMK4 CNTN5 CSMD3 MLLT3 OR2L13 CHSY3 UBE2E3 TYW1 ELAVL1 SPIN1 ATRN FUT9 BCL11A CSDE1 GRIA4 STXBP6 LINGO2 NTRK2 MGAT4C RELN TOX EDNRA

Column: 42003_2021_2015_MOESM5_ESM.xlsx-Sheet1-ASD_Microglia
Caption: expression topology in the Allen Institute Human Brain Atlas22 is similar to rsfMRI connectivity networks2**3**  Supplementary Data 3
Genes (76): WASF2 SLC15A2 AUTS2 USP53 BCAS3 PRDM11 SMAD2 ZEB2 NCK2 INPP5D LHFPL2 LPAR6 TBC1D5 PLEKHA5 RSRP1 PTBP2 FAF1 SMAP2 STX7 PIP5K1B FAM177B ANKS1A SUMF1 GSK3B FLI1 JAK2 NCOA2 KANSL1 CMSS1 SSBP2 CDC27 DIP2B PIP4K2A RPS19 SPDYE2 NPL CD14 NEDD4L CELF2 ACAP2 GAB1 TMEM131 SLC8A1 COX4I1 CCND3 SH3TC1 CIRBP UBB ZNF609 RICTOR DENND4A LST1 LRP4 SYK BPTF FEZ2 L3MBTL4 FOXP2 CSGALNACT1 HPGDS CDKAL1 EPB41 H3-3B CKB FYB1 MAGI1 SCAF11 FTH1 ALOX5 EIF1 TMIGD3 MBNL1 ARID1B NCKAP5 RAD51B CACNA1A

Column: 42003_2021_2015_MOESM5_ESM.xlsx-Sheet1-ASD_Oligodendrocyte
Caption: expression topology in the Allen Institute Human Brain Atlas22 is similar to rsfMRI connectivity networks2**3**  Supplementary Data 3
Genes (14): MBNL1 PAQR8 ABCA2 NCAM1 NFIB OLIG1 CIRBP RBM6 ATP8A1 CFL1 ZNF365 PTGDS C10orf90 PTMA

Column: 42003_2021_2015_MOESM5_ESM.xlsx-Sheet1-ASD_Astrocyte
Caption: expression topology in the Allen Institute Human Brain Atlas22 is similar to rsfMRI connectivity networks2**3**  Supplementary Data 3
Genes (60): FARP1 FDPS INTU FAM171B NFE2L2 KAZN CIRBP HS3ST5 EGLN3 CARMIL1 GABRB1 NCAM2 LMO3 SLC4A4 NOVA1 TOX GABRG1 PPFIA1 MSMO1 FBXL17 MBNL1 PTGDS FIGN DLC1 CEP112 WBP2 GRM3 GPATCH8 TCF25 STK33 LRBA PLEKHG1 MLLT3 SPIN1 GRID1 REPS1 CACNA2D3 CDC37 CHCHD2 PDCD6IP TNRC6B ZMYND8 PCSK5 NHSL1 EMX2 LTBP1 HDAC4 TNRC6A CDH20 PACS1 NRF1 COX20 CADM2 PDE4DIP PTK2 SAT2 SOX5 GARNL3 GPM6A GPHN

Column: 42003_2021_2015_MOESM5_ESM.xlsx-Sheet1-ASD_Endothelial
Caption: expression topology in the Allen Institute Human Brain Atlas22 is similar to rsfMRI connectivity networks2**3**  Supplementary Data 3
Genes (57): FLI1 DENND3 DLC1 GRM3 LRRFIP1 NFKBIA ACER3 HIF1A CHSY1 RUNDC3B MYL12A PDE5A MGST2 ZBTB20 A2M MPPED2 TXNIP AKAP12 PDZD2 ELOVL5 FNDC3B COL4A3 MYO1E SAMD4A NSD1 ELL2 ARHGEF7 VTI1A NALF1 NHLRC2 MYOF HLF FRMD3 SSH2 LAMA2 PPM1H SLC6A12 UBA6 STXBP5 FBLN1 PTEN SESTD1 BBS9 STK24 H3-3B AFF4 PRTG COL5A3 CYP20A1 FNIP2 SEPTIN8 ANO2 SLC30A10 SFPQ ARHGAP32 KMT2E STAT3
